Paper: PMC5641573
Source: Rummagene, which extracts columns of genes from supplementary tables. Genes are given as human symbols even where the study used another organism, and not in the table's order.

Column: fimmu-08-01285.nxml--Genetic_factor; Table_1.DOCX-0-Genetic_Factor
Caption: CHB patients enrolled in this study into two groups: based on curative effects at **2**  Correlation of single KIR or HLA gene with CHB patients therapeutic responseN (%)N = 43KIR2DL1KIR2DL2KIR2DL3KIR2DL4KIR2DL5KIR3DL1KIR3DL2KIR3DL3KIR2DS1KIR2DS2KIR3DS1KIR2DS3KIR2DS4KIR2DS5B Bw4B Bw4-80IleB Bw4-80ThrBw6HLA-C1HLA-C2AA haplotypeAB haplotypeBB haplotype
Genes (13): KIR2DS5, KIR3DL2, KIR2DL2, KIR2DL3, KIR3DL3, KIR2DS1, KIR2DL1, KIR2DL4, KIR3DS1, KIR2DS3, KIR2DS2, KIR3DL1, KIR2DS4
